Source: Rummagene, which extracts columns of genes from supplementary tables. Genes are given as human symbols even where the study used another organism, and not in the table's order.

Genes (149): KMT2B, RPS8, MAP3K19, PKM, RPL31, NUCLEOLIN, IRS1, HNRNPF, HNRNPM, LSM5, RPF1, MYH9, YBX1, CSE1L, GEMIN2, EIF1, MCM3, PABPN1, EDF1, H1-10, DIP2B, HNRNPC, DSP, ACIN1, DDX39B, RBM39, NUMA1, RPL13, SETD9, RBM3, EIF4A3, EIF2S1, TUBB, VIM, NUAK1, DUSP4, SLC16A12, RPL10, RPL23A, BCAS2, SUB1, ABCF1, RACGAP1, RPS3A, DHX9, ANKS3, COL12A1, RPS7, RPS6, TRIM28, U2AF2, NOP58, HNRNPA2B1, KARS1, HNRNPA3, ACTG1, H1-4, SFPQ, RPL27A, FLNA, DDX17, PTBP1, SON, HNRNPLL, COPA, RPL29, HNRNPL, KHDRBS1, PHF8, SLTM, HNRNPH3, SAP18, MKI67, NONO, PRPF8, RDH16, QSOX1, SAFB, FBL, RPSA, RPL22, GARIN4, DDX19A, CORO1C, RSBN1, ITGAV, RARS1, PDCD11, EPPK1, SRSF1, ACTBL2, MACROH2A1, RNH1, LMNA, HSPA5, RRP9, DKC1, DDX31, CFL1, DNAJA1, RPL24, RPL23, PTMA, EIF5B, RPL35, ZNF33A, SERBP1, COL5A1, SRRM1, ASXL2, HSPB1, RPS6KB1, CDC5L, HNRNPK, HNRNPH1, DNTTIP2, H1-2, EEF1G, PLEC, HNRNPDL, TOP2A, RAB7A, FAU, RPS12, PHTF2, INSR, NPM1, RPS23, SNRNP200, HNRNPU, LAMB1, KBTBD8, PC, NRXN1, ADRA1D, ACTB, RAN, HMGA1, POLR1E, TPI1, H4C1, CLIC1, DSTN, SSRP1, HNRNPAB, SQSTM1, GAR1, PPIA, SRP14
Column: 44319_2024_98_MOESM2_ESM.xlsx-proteinGroups-Gene_names

Paper: PMC11014937
